Paper: PMC6142327
Source: Rummagene, which extracts columns of genes from supplementary tables. Genes are given as human symbols even where the study used another organism, and not in the table's order.

Column: 12864_2018_5071_MOESM3_ESM.xlsx-DE_genes_RE_vs_AL-Gene_name
Caption: DE (ǀlog2FCǀ > 1, Padj-value < 0.05) between RE and AL sows (Additional file **3**)  Table S3. List of genes differentially expressed (p-value adjusted for multiple testing < 0.05) between animals subjected and not subjected to a feed restriction period, considering two additional thresholds regarding Fold Change (FC): a) FC > 2 (i.e. ǀlog2FCǀ > 1); and b) FC > 1.8 (i.e. ǀlog2FCǀ > 0.85). (XLSX 38 kb)
Genes (147): CIT CAMKV FBXO4 ECRG4 ZNF555 EVI2A SMPDL3A RGSL1 KIAA1217 EIF2AK3 PDE7B CPEB2 UTP15 NTN4 DNAL1 FILIP1 FRS2 MFSD6L AVIL GPR34 UIMC1 CLIP4 ZNF200 PFKFB2 SLC28A1 RBAK ZNF614 ITGA6 ZNF385B PFKFB3 MLC1 KLHL25 CHGA IL6R TMEM132A STAR TUSC1 NANP MRTFA NR4A3 SOX9 CACNG8 SLC19A2 KDM2B CLDN12 RTN4R COL6A5 ZNF26 ZSWIM6 PCNX2 GPM6B FZD6 MS4A7 FBXO32 ANKRD1 SELENOI MATN4 IL18 SP100 BEST3 LMLN SHISA2 STX3 TGFB2 PITPNC1 CHD2 AMPD3 ACSL1 ZNF189 HHEX ADGRG6 PLA2G4A ZBTB43 CXXC5 HSF2 KCNS3 C4orf46 SLC10A6 SLC16A3 PLSCR4 PHOSPHO1 SLC16A5 DUSP4 SYT5 MYO19 SALL2 ALDH1A3 ADAMTS5 ASB5 RASGEF1A USH1C ZNF112 NME4 DCK KLF6 LIPG PLEKHH3 UROC1 GPR183 INKA2 ST8SIA2 TLR1 FAM13A CYTIP PPARGC1A RUNX1 PCK1 PLCXD2 SRPK2 OPRD1 NPL SLC30A5 GPR4 FGF6 RBM20 GIPC2 FKBP5 SLC30A1 AMD1 BACH2 MRC1 KLHL6 EPHB2 CD86 BACH1 ABHD2 WDR43 FMNL2 KRT18 KCNMB1 ROR1 YOD1 TNFAIP8 UGDH ACSS3 VCAN ACBD3 ZNF608 C1orf56 ZNF846 MMP15 BCAT1 PRRT4 PRKAG2 OBI1 PIK3AP1 LONRF3

Column: 12864_2018_5071_MOESM3_ESM.xlsx-DE_genes_RE_vs_AL-orthologous_human_gene
Genes (189): FMNL2 UGDH SOX9 SRPK2 DUSP4 MYO19 CLIP4 DBNDD1 ACBD3 PCNX2 ZNF189 RGSL1 BCAT1 GPM6B UTP15 EPHB2 ANKRD1 TAF5 AMPD3 IL18 DBP SELENOI PCK1 PLEKHH3 ALDH1A3 ATP13A2 FRY PPARGC1A DHRS13 NPL ZNF26 CXXC5 REV3L RCOR2 MYH10 ADGRG6 RBM20 ACSL1 MLC1 ZNF846 FBXO4 LMLN UIMC1 KLHL6 YOD1 SPHK2 CD86 FGF6 GPR4 ABHD2 PRKAG2 SLC10A6 TMEM132A PLPP7 INKA2 BACH1 CHD2 BNC2 ZNF614 BEST3 KRT18 MFSD6L AVIL WDR43 SLFN13 SLC30A1 HSF2 MRTFA SP140L CRYBG1 ASB5 KCNS3 CD36 LONRF3 SYT5 FKBP5 FRS2 PIK3AP1 PDE7B TUSC1 SALL2 STX3 ECRG4 DCK FAM13A CAND1 FILIP1 RASGEF1A LIPG C1orf56 AMD1 NTN4 KDM2B BACH2 C4orf46 TGFB2 PFKFB2 CEP95 COL6A5 SPOCK2 TIAM2 NRCAM PLCXD2 MAST4 DCLK1 RUNX2 BRAP CIT ZNF385B KIAA1217 PELI1 ZNF112 SLC30A5 ACSS3 CERS6 VCAN OBI1 EPB41L2 TLR1 RTN4R FZD6 RUNX1 ROR1 DNAL1 ZMIZ2 ZNF608 PTN CACNG8 GPR183 CAMKV METTL16 ZNF200 NME4 IL6R ATF6 ITGA6 KCNMB1 PIK3R1 USH1C VEGFA ZBTB38 SLC16A5 SHISA2 CLDN12 SLC16A3 FBXO32 PITPNC1 ZKSCAN8 PHOSPHO1 ZSWIM6 PMAIP1 SLC28A1 CHGA KLF6 SMPDL3A TGS1 MRC1 UROC1 ADAMTS5 OPRD1 CYTIP IQGAP2 TNFAIP8 CPEB2 PDE3B MATN4 RBAK CXCL3 GPR34 HHEX SLC19A2 STAR CD68 PLA2G4A NR4A3 EIF2AK3 ZBTB43 MS4A7 GIPC2 KLHL25 ST8SIA2 MMP15 PLSCR4 PRRT4 NANP ZNF555 PFKFB3 TPSB2 FBXO6
